Paper: PMC11110189
Source: Rummagene, which extracts columns of genes from supplementary tables. Genes are given as human symbols even where the study used another organism, and not in the table's order.

Column: 12967_2024_5123_MOESM1_ESM.csv--gene
Genes (1333): A2M, AAK1, ABCA1, ABCG1, ABHD12, ABHD2, ACAP1, ACE, ACER3, ACO1, ACO2, ACOT13, ACOT7, ACP2, ACP5, ACSL1, ACTB, ACTR1A, ACTR2, ACTR3, ADA2, ADAM17, ADAM9, ADAMDEC1, ADAMTSL4, ADAP2, ADCY3, ADH5, ADORA3, ADPRH, AGPAT3, AGPS, AHCYL1, AHNAK, AIDA, AK2, AKR1A1, AKR1B1, ALAS1, ALCAM, ALDH1A1, ALDH2, ALDH3A2, ALDH3B1, ALOX15B, ALOX5, AMIGO2, ANKRD22, ANOS1, ANP32B, ANXA11, ANXA2, ANXA4, ANXA5, ANXA7, AP1B1, AP2A2, AP2M1, APH1A, API5, APLP2, APMAP, APOBEC3C, APOBEC3G, APOC1, APOE, APOL1, APOL2, APOL3, APOL4, APOL6, APP, APRT, AQP3, ARF1, ARF3, ARFGAP3, ARHGAP10, ARHGAP18, ARHGAP31, ARHGDIA, ARHGEF10L, ARL2BP, ARL4C, ARL6IP1, ARL6IP4, ARL6IP5, ARL8A, ARL8B, ARPC2, ARPC5, ARPIN, ARRDC4, ASAH1, ATF3, ATF5, ATM, ATN1, ATOX1, ATP1B1, ATP1B3, ATP2A2, ATP5F1A, ATP5F1B, ATP5F1E, ATP5MC3, ATP5MF, ATP5PB, ATP5PD, ATP6AP1, ATP6AP2, ATP6V0A1, ATP6V0B, ATP6V0D1, ATP6V0D2, ATP6V0E1, ATP6V1A, ATP6V1B2, ATP6V1C1, ATP6V1D, ATP6V1E1, ATP6V1F, ATP6V1H, ATRAID, AVPI1, AXL, B2M, B3GNT2, B3GNT7, B4GALT1, B4GALT5, BACE1, BANF1, BAX, BCAP31, BCAT1, BCL11B, BCL2L1, BEX4, BHLHE41, BIRC3, BLOC1S2, BLVRA, BMP2K, BMPR2, BOLA2B, BRD2, BRI3, BSG, BST2, BTBD1, BTG1, BTK, C12orf57, C1QA, C1QB, C1QC, C1orf162, C1orf54, C2, C3, C3AR1, C5orf15, CALHM6, CALM1, CALM3, CALR, CALU, CAMK2D, CANX, CAP1, CAPG, CAPN1, CAPNS1, CAPZB, CASP1, CASP4, CAST, CAT, CBLB, CBR1, CCDC88A, CCL13, CCL18, CCL2, CCL3, CCL4, CCL4L2, CCL5, CCND2, CCR1, CCT4, CD14, CD151, CD163, CD164, CD2, CD247, CD27, CD274, CD276, CD36, CD38, CD3D, CD3E, CD3G, CD4, CD40, CD44, CD47, CD48, CD52, CD59, CD63, CD68, CD69, CD7, CD74, CD80, CD81, CD83, CD84, CD86, CD8A, CD9, CD96, CD99, CDC42SE2, CDC50A, CDH1, CEBPA, CERS2, CERT1, CFD, CFL1, CHCHD10, CHD1L, CHI3L1, CHID1, CHIT1, CHMP4B, CHST11, CIAO2A, CIAO2B, CIRBP, CITED2, CLEC10A, CLEC2D, CLIC1, CLIC2, CLIC4, CLPTM1, CLTA, CLTC, CMKLR1, CMPK2, CMTM3, CMTM7, CNDP2, CNOT6L, COL8A2, COLEC12, COLGALT1, COMMD9, COMT, COPA, COPG1, COPRS, COPS7A, COPZ1, CORO1B, CORO1C, CORO2A, COX6C, COXFA4, COXFA4L3, CPM, CPNE2, CREBL2, CREG1, CRTAP, CS, CSDE1, CSF1, CSF1R, CSRP1, CST3, CST7, CSTB, CTSA, CTSB, CTSC, CTSD, CTSH, CTSK, CTSL, CTSS, CTSW, CTSZ, CUL1, CUTA, CXCL10, CXCL11, CXCL16, CXCL9, CXXC5, CYB5A, CYB5R1, CYB5R3, CYBA, CYBB, CYFIP1, CYP27A1, DAB2, DAPK1, DBI, DCAF6, DCAF7, DCSTAMP, DCTD, DDAH2, DDX24, DECR1, DENND4C, DHRS3, DHRS7, DHRS9, DNAJA1, DNAJB1, DNAJC5B, DNASE1L1, DNASE2, DNPH1, DOK2, DOP1B, DPP7, DPYSL2, DRAM1, DRAM2, DRAP1, DSE, DSTN, DUSP3, DUSP4, DYNC1I2, DYNLRB1, DYNLT1, ECH1, ECHS1, ECM1, ECPAS, EDEM2, EEF1A1, EEF1B2, EEF1D, EFR3A, EGR2, EHD4, EIF2AK1, EIF2AK2, EIF4A1, EIF4G2, EIF4H, EIF5A, EIF5AL1, EIF5B, EMB, EMC10, EMC7, EMILIN2, EMP1, EMP3, ENG, ENO1, ENPP2, ENPP4, EPAS1, EPB41L1, EPB41L2, EPB41L3, EPHX1, EPN1, EPRS1, EPS15, EPSTI1, ERGIC3, ERLEC1, ERP29, ERP44, ESYT1, ETS1, EVL, F13A1, FABP3, FABP5, FAM120A, FAM20A, FAM20C, FAM89A, FARP1, FBP1, FBXO6, FBXO7, FCER1G, FCGR1A, FCGR2B, FCGR3A, FCGRT, FCHO2, FDX1, FEM1B, FEZ2, FFAR4, FGD5, FGL2, FILIP1L, FKBP15, FLVCR2, FMNL2, FN1, FNIP2, FOLR2, FPR3, FRMD4A, FTL, FUCA1, FUCA2, FUNDC2, FXYD5, FXYD6, FYN, G3BP1, G6PC3, GAA, GAL3ST4, GALC, GALM, GALNT1, GANAB, GASK1B, GATA3, GATM, GBP1, GBP2, GBP4, GBP5, GCH1, GCHFR, GDE1, GGA2, GGTA1, GIMAP1, GIMAP2, GIMAP4, GIMAP6, GIMAP7, GLA, GLB1, GLCCI1, GLIPR2, GLMP, GLO1, GLUD1, GLUL, GM2A, GNAI2, GNAS, GNB1, GNB4, GNPDA1, GNPTAB, GNPTG, GNS, GOLIM4, GPAA1, GPCPD1, GPI, GPNMB, GPR137B, GPR155, GPR183, GPR34, GPR84, GPRIN3, GPX1, GPX3, GPX4, GRAMD1A, GRB2, GRINA, GRN, GSDME, GSN, GSPT1, GSTO1, GUK1, GUSB, GYPC, GZMA, GZMH, GZMK, GZMM, HACD3, HADHA, HADHB, HAPLN3, HAVCR2, HCFC1R1, HCST, HDGF, HDLBP, HECTD3, HERC5, HEXA, HEXB, HLA-A, HLA-B, HLA-C, HLA-DMA, HLA-DMB, HLA-DOA, HLA-DPA1, HLA-DPB1, HLA-DQA1, HLA-DQA2, HLA-DQB1, HLA-DRA, HLA-DRB1, HLA-DRB3, HLA-DRB5, HLA-F, HM13, HMGA1, HMOX1, HNMT, HNRNPUL1, HNRNPUL2, HPCAL1, HPGD, HPS1, HPS5, HS2ST1, HSD11B1, HSD17B12, HSD17B14, HSD17B4, HSD3B7, HSP90AA1, HSP90AB1, HSP90B1, HSPA1A, HSPA4, HSPA5, HSPA8, HSPB1, HTATIP2, HTRA4, HVCN1, HYOU1, IARS2, ICAM1, IDH1, IDO1, IFI27, IFI35, IFI44, IFI44L, IFI6, IFIH1, IFIT1, IFIT2, IFIT3, IFITM10, IFNG, IFNGR2, IGSF6, IKBKE, IKZF1, IKZF3, IL10RA, IL15RA, IL18, IL18BP, IL21R, IL2RB, IL32, IL3RA, IL4I1, IL7R, IPO7, IQGAP1, IQGAP2, IRAK1, IRF1, IRF5, IRF8, ISCU, ISG15, ISG20, ITGA6, ITGB1, ITGB2, ITGB5, ITM2A, ITM2B, ITPRIPL2, IVD, JAK2, JUN, JUND, KARS1, KCNAB2, KCNJ5, KCNMA1, KCTD12, KDELR1, KDSR, KHSRP, KIAA0930, KLF6, KLHDC8B, KLHL6, KLRB1, KMO, KYNU, LACTB, LAIR1, LAMP1, LAMP2, LAP3, LAPTM4A, LAPTM5, LBH, LCK, LDHA, LEPROT, LGALS3, LGALS3BP, LGALS9, LGMN, LHFPL2, LILRA6, LILRB1, LILRB4, LILRB5, LIMS1, LIPA, LMAN1, LMNA, LPL, LPXN, LRP1, LRPAP1, LTA4H, LTAP1, LTB, LTC4S, LY6E, LY86, LYSMD2, LYZ, M6PR, MACROH2A1, MAF, MAGT1, MAN1A1, MAN2B2, MANF, MAPKAP1, MARCKS, MARCO, MARVELD1, MATR3, MCEMP1, MCOLN1, MCOLN2, MDFIC, MDH1, ME2, MERTK, MESD, MFHAS1, MFSD1, MFSD12, MGAT1, MGAT4A, MGLL, MGST2, MGST3, MINK1, MITF, MLX, MMD, MMP14, MMP19, MMP2, MMP9, MOB1A, MOCS2, MPP1, MPV17, MR1, MRAS, MRC1, MREG, MRPL34, MS4A4A, MS4A6A, MS4A7, MSR1, MT-ATP8, MT-ND2, MT-ND4L, MT2A, MTCH2, MTDH, MTHFD2, MVP, MX1, MXD4, MYADM, MYDGF, MYL6, MYO1E, MYO5A, MYOF, MZT2B, NAA20, NAGA, NAGLU, NAP1L1, NARS1, NCEH1, NCF1, NCKAP1L, NCOA4, NCOR2, NCSTN, NDFIP1, NDUFA1, NDUFB2, NDUFB9, NDUFS2, NDUFS3, NDUFS5, NECAP2, NECTIN2, NEK6, NEU1, NFATC2, NFE2L1, NFE2L3, NFIC, NFKB1, NFKBIE, NINJ1, NIPSNAP2, NKG7, NLN, NMI, NOP10, NOP53, NPC1, NPC2, NPL, NPM1, NPTN, NR1H3, NR4A2, NRP1, NRP2, NRROS, NSF, NTAN1, NUB1, NUCB1, NUP62, NUPR1, NUS1, NUTF2, OAS1, OAS2, OAS3, OASL, OGDH, OLFML2B, OLR1, OPN3, OPTN, ORMDL2, OS9, OSBPL11, OSBPL1A, OSCAR, P2RX7, P4HB, PABPC1, PABPC4, PALLD, PAPSS1, PAPSS2, PARK7, PARP14, PARP9, PARVB, PARVG, PAXX, PBX3, PCBD1, PCK2, PCSK7, PCYOX1, PDCD1LG2, PDE4DIP, PDGFC, PDIA3, PDIA4, PDIA6, PDK4, PDLIM1, PDXK, PEA15, PEBP1, PECAM1, PEPD, PEX14, PEX19, PFKP, PFN1, PGD, PGK1, PI4K2A, PIK3IP1, PIK3R1, PIM1, PIP5K1C, PKM, PLA2G15, PLA2G2D, PLA2G7, PLAAT4, PLAU, PLBD1, PLBD2, PLD3, PLEK, PLEKHA2, PLEKHB2, PLEKHO1, PLEKHO2, PLGRKT, PLIN2, PLOD1, PLOD3, PLPP3, PLSCR1, PLTP, PLXDC2, PLXNA1, PLXND1, PML, PMP22, PNKD, PNPLA6, POLR3GL, POMP, PPA1, PPARG, PPDPF, PPIA, PPIB, PPT1, PRCP, PRDM1, PRDX1, PRDX3, PRELID1, PRF1, PRKACB, PRKCD, PRKCH, PRKCSH, PRNP, PRXL2A, PSAP, PSEN2, PSMA2, PSMA3, PSMA4, PSMA5, PSMA7, PSMB1, PSMB2, PSMB3, PSMB4, PSMB6, PSMB8, PSMB9, PSMC2, PSMC4, PSMD1, PSMD14, PSMD7, PSME1, PSME2, PSMF1, PSTPIP2, PTAFR, PTDSS1, PTGER4, PTMS, PTPN1, PTPN2, PTPN7, PTPRA, PTPRO, PTTG1IP, PXDC1, PYHIN1, RAB10, RAB11B, RAB12, RAB14, RAB1A, RAB20, RAB31, RAB5C, RAB7A, RABAC1, RAC1, RAD23A, RALA, RAP1B, RAP2A, RAP2B, RAPGEF1, RARRES1, RASGEF1B, RASGRP1, RASSF4, RBL2, RBP4, RCN1, RDH11, RDX, REEP4, REEP5, RENBP, REX1BD, RFTN1, RGCC, RGL1, RGS1, RGS10, RHBDD2, RHBDF2, RHOA, RHOB, RHOQ, RMDN3, RNASE1, RNF13, RNF130, RNF187, RNF19B, RNF213, RNH1, RORA, RPL10, RPL10A, RPL12, RPL13, RPL13A, RPL14, RPL18, RPL18A, RPL19, RPL21, RPL23, RPL23A, RPL27A, RPL28, RPL3, RPL30, RPL31, RPL35, RPL36, RPL5, RPL7A, RPL9, RPLP1, RPN1, RPN2, RPS12, RPS14, RPS15, RPS15A, RPS17, RPS18, RPS19, RPS2, RPS20, RPS23, RPS25, RPS26, RPS27, RPS27A, RPS29, RPS3, RPS3A, RPS4X, RPS5, RPS6, RPS6KA2, RPS7, RPS9, RPSA, RRAGA, RRAGD, RRBP1, RSAD2, RSL1D1, RSU1, RTCB, RTL8C, RTN1, RTN3, RTN4, S100A11, SAMD9L, SAMHD1, SAR1A, SARAF, SCAMP2, SCAMP3, SCARB1, SCARB2, SCCPDH, SCD, SCGB1A1, SCIMP, SCO2, SCP2, SCPEP1, SDAD1, SDC2, SDC3, SDC4, SDCBP, SDF2L1, SDF4, SDS, SEC11C, SEC31A, SECTM1, SEL1L3, SELENOF, SELENON, SELENOP, SELENOS, SELENOT, SEMA3C, SEMA4A, SEPHS2, SEPTIN1, SEPTIN11, SEPTIN6, SEPTIN9, SERBP1, SERINC1, SERPINA1, SERPINB9, SERPINF1, SERPING1, SESN1, SETD3, SFT2D2, SGK1, SGK3, SGPL1, SGPP1, SH2D1A, SH3BGRL, SHTN1, SIDT2, SIGLEC1, SIGLEC10, SIRPA, SKAP1, SLAMF7, SLAMF8, SLC11A2, SLC15A3, SLC16A6, SLC17A5, SLC18B1, SLC1A3, SLC25A24, SLC25A39, SLC26A11, SLC29A1, SLC29A3, SLC2A6, SLC31A1, SLC31A2, SLC35F6, SLC36A1, SLC37A2, SLC38A1, SLC38A6, SLC38A7, SLC39A11, SLC39A7, SLC39A8, SLC3A2, SLC40A1, SLC46A3, SLC47A1, SLC7A7, SLC7A8, SLCO2B1, SLFN5, SMCO4, SMIM3, SMIM30, SMPDL3A, SMS, SNAP29, SND1, SNRPN, SNTB1, SNX1, SNX10, SNX2, SNX24, SNX3, SNX5, SNX6, SNX8, SNX9, SOAT1, SOCS1, SOD1, SOD2, SORBS3, SORT1, SPARC, SPG21, SPINT1, SPIRE1, SPN, SPOCK2, SPP1, SPPL2A, SPRED1, SPRING1, SPTAN1, SQOR, SQSTM1, SRD5A3, SRI, SRP72, SRPRA, SSB, SSR1, SSR3, ST13, ST3GAL5, STAB1, STARD7, STAT1, STAT2, STAU1, STEAP3, STK17A, STOM, STX11, SUCLG2, SUCNR1, SUMF1, SUMF2, SUMO3, SWAP70, SYNCRIP, SYNE2, SYNGR2, SYS1, TAGLN2, TANGO2, TAP1, TAP2, TAPBP, TBC1D2, TBC1D2B, TCEAL3, TCEAL4, TCF4, TCF7L2, TCN2, TEX2, TFEC, TFRC, TGFB1, TGFBI, TGFBR1, TGM2, TGOLN2, TIGIT, TIMP2, TLE5, TLN1, TLR8, TM2D2, TM6SF1, TM7SF3, TM9SF2, TMBIM1, TMBIM6, TMED10, TMED2, TMED3, TMED5, TMED9, TMEM109, TMEM127, TMEM147, TMEM176A, TMEM176B, TMEM179B, TMEM192, TMEM219, TMEM37, TMEM51, TMEM70, TMEM86A, TMEM9B, TMSB10, TMSB4X, TMT1A, TNF, TNFAIP2, TNFAIP8, TNFRSF21, TNFSF10, TNFSF12, TNFSF13B, TNS1, TNS3, TPI1, TPM3, TPM4, TPP1, TPST2, TRAF3IP3, TRAFD1, TRAM1, TREM2, TRIM14, TRIP6, TRPV2, TSC22D1, TSC22D3, TSPAN14, TSPAN3, TSPAN31, TSPAN33, TSPAN4, TSPO, TSPYL2, TSTD1, TTL, TTYH3, TUBA1B, TUBA1C, TUBB, TUBB6, TXN, TXNDC11, TXNRD1, TYMP, TYROBP, UBA1, UBASH3B, UBB, UBC, UBE2D1, UBE2E1, UBE2E2, UBE2L3, UBE2L6, UBE2Q1, UBE2Z, UCP2, UGCG, UROD, USF2, USP14, VAC14, VAMP3, VAMP5, VAMP8, VAT1, VDAC1, VEGFB, VIM, VKORC1, VOPP1, VPS13C, VPS26A, VPS41, VSIG4, VTI1B, VWA5A, WARS1, WASF2, WASHC5, XAF1, YBX1, YWHAB, YWHAE, YWHAG, YWHAQ, YWHAZ, ZBTB20, ZBTB38, ZBTB4, ZDHHC3, ZDHHC7, ZFAND5, ZFP36L2, ZMPSTE24, ZNF385A, ZYX
